Paper: PMC7386203 (part 4 of 4)
Gene lists read by software from the paper's tables and supplementary files (Rummagene). Names were converted to human gene symbols, whatever the organism studied; row order is not kept.

Column: 13059_2020_2089_MOESM3_ESM.xlsx-37_Parkinson_s_disease-symbol
Genes (13): ANGPT2 APLN COQ6 EML3 INHA KIF22 KLHL20 LMOD2 MSS51 PFN4 PIK3C3 SH2D5 SLC25A40

Column: 13059_2020_2089_MOESM3_ESM.xlsx-39_Hypertension-symbol
Genes (53): ACTR1B ADRA1D AGT ARHGEF3 ATF7IP2 BAG6 CERS5 CLCN2 CLDN7 COBLL1 CYP11B2 DBH EIF2S3 FGF21 FUT2 GIP GNL3 HFE HRCT1 HYI IBA57 IMMP1L IMMT INPP5A LSP1 MARVELD3 MCCD1 MGAT1 NCAPG NEK4 NPC1 OR4X2 OR5B12 PCMTD2 PHETA1 PLCB3 PLCE1 PTPRJ RASIP1 RGL3 RRP1B SH2B3 SIPA1 SLC22A4 SLC44A4 SLC4A7 SOS2 SWAP70 TNXB XRCC3 ZNF100 ZNF493 ZNF738

Column: 13059_2020_2089_MOESM3_ESM.xlsx-40_Sudden_cardiac_ar-symbol
Genes (11): AHCYL1 AIMP1 CHRNA1 DNAJC22 EMC1 KCNJ1 LIMD1 MRPL51 PPIE PSMA1 ZNF563

Column: 13059_2020_2089_MOESM3_ESM.xlsx-41_Type_1_diabetes-symbol
Genes (68): ABHD16A ANO3 ARHGAP33 BAG6 BTN2A1 C2 C2orf15 C4A C6orf47 CBS CCHCR1 CISD1 CLIC1 CUTA DCLRE1B DENND1A DGKE DXO EGFL8 EIF2S1 EVX1 FKBPL GPANK1 H2BC13 HLA-DRB5 HSPA1L LST1 LTA LY6G5C LY6G6F MAPKAPK3 MCCD1 MPIG6B NKAPL NOTCH4 NUDT16 OR12D3 OR14J1 OR2B2 OR2H2 PGAP6 POMGNT2 PPP1R18 PPT2 PRRC2A PSMB8 PTS RAD51AP1 RFPL4B RNF39 SFTA2 SGSM2 SH2B3 SKIC2 SLC44A4 SLC47A1 TCF19 TH TNXB TSBP1 VARS1 WHR1 ZBTB22 ZKSCAN3 ZKSCAN4 ZNF322 ZSCAN12 ZSCAN31

Column: 13059_2020_2089_MOESM3_ESM.xlsx-42_Type_2_diabetes-symbol
Genes (12): ABCC8 ACVR1C CCHCR1 MCCD1 MLX NUDT6 PAM PIM3 PPT2 SLC30A8 THADA WFS1

Column: 13059_2020_2089_MOESM3_ESM.xlsx-43_Systemic_sclerosis-symbol
Genes (33): AK8 AKAP11 AMT AQP5 ATG5 B4GALT7 CAT CPEB1 ELK4 GJD2 IFT52 LETM2 LRRTM4 LTA4H MBNL1 MFSD8 MOCS1 MX2 NMRK1 NUP88 PLCB1 PPM1H RBM12 RBMS2 RIMKLB RNASEH2B RPS3A S1PR5 SLC25A16 SPARC TMEM178B YWHAB ZC3H15

Column: 13059_2020_2089_MOESM3_ESM.xlsx-44_Multiple_sclerosis-symbol
Genes (42): ADGRG2 AFM ATG5 BAG6 BTNL2 C2 C4A C6orf47 CCN1 CSRP3 DCUN1D2 EHMT2 FAM162B FKBPL GPR151 HLA-B HLA-C HLA-DRB1 HLA-DRB5 HLA-F HSPA1L IER3 KCNK12 MCC MCCD1 MOG MUC22 NOTCH4 ODAM PHF1 PPT2 PRRC2A PSORS1C2 RAB2B RAMAC SKIC2 SLC44A4 TAP2 TNXB TRIM40 TSBP1 VARS1

Column: 13059_2020_2089_MOESM3_ESM.xlsx-45_Systemic_lupus_er-symbol
Genes (39): ACSM1 BCL2L15 BMP10 BMP5 C16orf86 CDC37L1 CUZD1 CYP27C1 CYTIP DCDC1 DRG2 EHD3 EHF FABP3 FH H1-1 H2BC13 MAPKAPK3 METTL8 MOB1B MTERF3 MVP NDUFA3 PPP1R18 PRR23E PSMB10 PTGER4 RAP2C RNF148 S100A5 SFTA2 SP8 TCF19 TMEM217 TRIM6 TRIML2 WNK4 YIPF6 ZNF322

Column: 13059_2020_2089_MOESM3_ESM.xlsx-46_Rheumatoid_arthritis-symbol
Genes (23): AGER ASAP3 BGLAP BTNL2 C4A C6orf47 EHMT2 ELF3 HLA-DPA1 HLA-DQA2 HSPA1L KRTAP4-3 MPIG6B PLAAT3 PPT2 PRRC2A RPP21 SHD SKIC2 TAP2 TNXB TSBP1 WDR46

Column: 13059_2020_2089_MOESM3_ESM.xlsx-47_Asthma-symbol
Genes (17): AAGAB AGER C4orf46 FLG GABPB2 GSDMB HLA-DQA2 HSPA1L IL33R LST1 OTULINL PPP1R18 PSMB9 TLR1 TLR10 TSPAN8 ZPBP2

Column: 13059_2020_2089_MOESM3_ESM.xlsx-48_Crohn_s_disease-symbol
Genes (6): FCGR2A GPR35 HLA-DRB1 HLA-DRB5 NOD2 ZNF365
